Gene lists read by software from the paper's tables and supplementary files (Rummagene). Names were converted to human gene symbols, whatever the organism studied; row order is not kept.

Genes (6): MS4A1, CD27, AREG, CD19, CXCR3, TGFBI
Column: JIR2022-2079389.nxml--Gene_symbol
Caption: upregulated in HPV-related HNSCC, and the other four genes were downregulated in HPV-related HNSCC (**Table 1**)  The differential expression status of six marker genes related to HNSCCAREGCXCR3CD27TGFBIMS4A1CD19

Paper: PMC9507777
